Paper: PMC5339429
Gene lists read by software from the paper's tables and supplementary files (Rummagene). Names were converted to human gene symbols, whatever the organism studied; row order is not kept.

Column: cgt201640a.nxml--Index; cgt201640a.nxml--Parameter
Caption: each group was dissimilar due to the poor quality of staining in several samples (**Table 2**)  Immunohistochemical staining resultsCD3CD4CD8CD28Foxp3CTLA-4COX-2TGF-β1IL-2IL-10IL-12RHIF-1a
Genes (7): CD28, CD4, CD8A, CTLA4, IL10, IL2, PTGS2
